Source: Rummagene, which extracts columns of genes from supplementary tables. Genes are given as human symbols even where the study used another organism, and not in the table's order.

Genes (6): CD8A, CXCL9, IDO1, IL17RE, LAG3, TNFRSF4
Column: cancers-15-00276.nxml--Biomarker
Caption: was 2.2 times higher post-treatment compared to the pre-treatment value but not statistically significant (**Table 2**)  Univariate analyses for change in biomarkersEstimated Mean (SE)PD-L1 (ref = Pre-treatment)CD8CXCL9TIM-3IDO1IFN-GIL17RELAG3OX40

Paper: PMC9818440
